Paper: PMC9894220 (part 8 of 8)
Gene lists read by software from the paper's tables and supplementary files (Rummagene). Names were converted to human gene symbols, whatever the organism studied; row order is not kept.

Column: pnas.2208900119.sd01.xlsx-9-Unnamed_2
Caption: Dataset S01 (XLSX)  Click here for additional data file
Genes (1552): VPS13C, SSH2, PRPF19, CTNNA1, AMDHD2, DENND11, NUF2, HSPBP1, LGALS3BP, POLA2, PLP1, TMEM167A, CUL2, RAB5IF, WASHC4, CDK2AP1, HNRNPL, TTYH3, CAD, RAN, TRIM23, HNRNPLL, NR4A3, TECPR1, EXOSC7, GRHPR, COG4, NAA25, ACLY, FUBP1, DHX40, KTN1, GAPDH, CNTNAP3B, COL4A5, DAPK3, ETF1, TRIM33, PPCS, PMEL, SFPQ, ITGA7, WDR19, BCAN, SPHK2, CXCR4, TFRC, DEGS1, SLC30A7, URB2, RBM26, HGH1, CYP51A1, PEX3, MCM4, ALG11, BAHCC1, MLX, GUF1, UTP14A, FNDC3B, CAPRIN1, ELP1, RPL5, GOLGA4, PRPF6, MPRIP, ATP6V0D1, LMNA, GPR143, CDC42BPA, TMEM94, CAPN2, HERPUD1, INF2, SLC67A1, MSH6, VMP1, NDUFS5, NUP50, LAMA5, NFKB2, RSL1D1, PDS5A, MBOAT7, CHID1, ASH2L, IFT81, TPCN2, IER3, AP1B1, MLANA, ZNF592, MYLIP, MOB1A, SSR2, G3BP1, PLS3, CASTOR1, RNF216, SETD7, RNF40, ATP6V1B2, BTF3, FIS1, PARP10, AGL, PSMD13, SGK1, HRH1, EEF2K, RFC5, PUF60, ST13, RPS17, DCTN1, DENND5B, CBX2, CAMSAP2, PAQR4, SMPD2, FERMT2, RPS16, EEF1E1, CCNE2, DDX27, ESRRA, LPCAT1, TRIP4, C19orf25, HIBADH, GNAI3, HYCC1, MYO18A, NRIP1, ZYG11B, PAPSS1, ERBIN, TNPO2, RPS19BP1, TCTN3, CAST, PXN, ATP6V0D2, RPL3, ILF2, LRRFIP2, SMARCAD1, ILRUN, RPL10A, LAMB2, SPTBN1, SLC5A1, DGCR6, TUBGCP5, NPLOC4, LSM5, SCP2, YY1, USP11, TRIM11, DNAJC10, SUGT1, ABCF2, THADA, ZER1, STAT3, RAB38, NCSTN, VTI1B, SEC11C, MRPL43, GMPR2, MYO10, GPN1, PSMD2, HNRNPC, ATP6V1G1, UBE2A, ATOX1, SORD, PROSER1, MADD, HNRNPA2B1, ARHGAP12, HLA-E, PSME3, MYO1C, UMPS, ETFB, NUCLEOLIN, SLC15A4, BHLHE41, MEGF10, IGF2R, TTF2, FCHO2, ATF2, TSPAN16, SPG11, THOC5, PXMP4, STXBP3, PAPSS2, TAX1BP1, RAI1, STAG1, BSG, SKAP2, UCKL1, GNAS, CLASP1, HNRNPU, SPTAN1, MED8, SCRIB, RINT1, DDX11, CLIC4, TSLIG3A, APP, NDUFA3, KDM1B, RPS3, EIF3CL, SIL1, SPCS2, AAAS, PPP4R1, OGT, PLEKHH1, PEDS1, DTNBP1, ZC3HAV1, ETS1, H4C1, H3C1, CHD6, HYKK, COMMD8, PCBP2, GPS1, BTD, PABPC1, SMIM30, CLIC1, GNPAT, SMNDC1, CEP57, SNRPB2, ECE1, ATP6AP1, SLC5A6, MOV10, HEXA, MED19, RAVER1, SASH1, PARN, RANBP2, RPS10, CNPY4, SENP7, CDC16, TRIM44, CROT, PTER, PCNX4, ITPKB, CPD, MAGED2, NCAPD2, SOX6, TAF6, ANXA2, CASKIN2, BLOC1S1, APEX1, KLHL21, EHD2, PRKAR1A, HADHA, DIP2B, TRPV2, RPTOR, ALG8, SUPT6H, NUP133, HSPH1, FGFR1OP2, PEX26, GTF2H5, RPS19, RPL24, TRIM37, RFTN2, FARP1, NSD2, GDF15, STMN1, TMEM147, CSPG4, NOP56, ROPN1B, SLC35B3, SUPT7L, CPXM1, ATP6V1H, IGHMBP2, MTX1, SPART, RIF1, PUM3, WDR36, PPCDC, GGNBP2, AAMP, ABCF3, KARS1, SNX9, DDX49, TDRD7, ZFR, ABCA5, PRDM4, RUNDC1, PTBP1, TELO2, NAA20, SCOC, DDX55, THOC6, TSEN34, XPO5, ANAPC1, INTS4, OS9, ERGIC1, NCBP1, RHBDD2, PRELID3B, NDUFC2, POGLUT3, SND1, IQGAP1, FDPS, LIG3, SACK1B, GIT2, RPS8, NUP155, RPLP1, S100A1, GM2A, ATP1A1, ANKRD52, PGK1, GPR146, ELP2, NSD3, LPIN1, CHST14, PARP1, TMEM229B, NUP214, COPB1, PSMB7, ANKHD1, GPM6B, RPAIN, PLEC, IWS1, CDC5L, POP7, XIAP, ERLEC1, TRAK2, COPA, MED24, CPQ, WDR3, PELP1, DNMT1, JAK2, NAPB, SLC7A6OS, PTBP3, RRN3, EIF3E, STAT5B, CTSD, UTP4, G2E3, PATL1, HDLBP, DSTN, RPL35A, GRINA, MACF1, NFYC, FARP2, AARS1, EXOSC4, TSNAX, GOLPH3, EXOSC2, WDR72, TMCO1, PFKP, BCL9, KIF1B, ADAM10, OARD1, CA14, PHB1, PNMA8A, PDIA4, SLC27A3, SIGMAR1, RHOC, YME1L1, MED16, PSME4, IPO8, ARHGAP11A, UBA52, DHX30, TNPO3, KLHL42, DNASE1L1, IQGAP3, STK3, USP22, MDP1, OPA1, ZMYM2, KLHL7, PPFIBP1, SEC14L1, KDM4B, NAP1L1, ATP6V1A, PPP2R5A, PRAME, EFTUD2, VWA8, FMN1, ATP6AP2, ARPC4, TYMS, WRNIP1, MKI67, CLPTM1, C2, TMED9, FEM1A, C6orf89, UEVLD, MCC, DKC1, FLOT1, TJP1, ELMO2, NIBAN2, SMC4, TRIO, ANKH, PPP4R3B, MRPL19, TMEM254, EIF3F, KIFAP3, KYNU, FASN, LRRC47, FHIP2B, ALAS1, KCNK18, ICE2, ERGIC3, APOL1, WDR18, CRLS1, DNAAF11, USP10, NIP7, H2BC1, NHSL1, OSBPL10, AMZ2, KLHL15, MAP3K6, NMRAL1, MRPL36, DDX5, FABP5, MAGEC2, STXBP4, ZFYVE16, EIF3D, FN1, NAP1L4, ITPRID2, IFT27, NXF1, SEM1, DDX3X, URM1, ZBTB40, ZNF746, PPP1CC, DENND6A, ESCO2, GPX1, CRTAP, RNF31, TIMELESS, KLHL12, DAZAP2, MIF, MSH2, BCL6, CCDC14, FBXO8, EEF2, FBXW11, RPRD2, PCBP3, IL6ST, TBC1D20, TRAPPC2L, EIF3H, HDAC2, TRIM2, IL1RAP, APC, SF3B3, IBTK, TCAF1, PDCD6IP, EMC1, YWHAB, BBS5, ZXDC, LBR, LSM10, CTTNBP2, ARHGAP35, RPL35, MAPRE1, RNF213, TBC1D10A, CENPE, MET, PTTG1, RBM34, BAG6, SMCHD1, NPM1, TRIM26, SNX18, BACC1, CCDC91, ABCB8, UNC45A, SACK1H, VEPH1, BRAT1, EIF4G2, LEMD2, MYH9, POU3F1, SFI1, HDAC10, UBAP1, PI4KA, KANSL3, TYR, SOAT1, USP36, HIGD1A, NAB2, CTSE, NUDT13, RBM25, SPTLC1, BCAP31, IFT172, TMEM69, NQO1, CNPPD1, GPNMB, TCF12, NPC1, PTPRK, EXOSC10, FANCI, CCNB2, SNAPIN, ARRDC1, RAB7A, MAFG, FASTKD4, CHKA, IPO9, RPS7, ADAT1, RP1L1, RUSF1, MDN1, USP16, CIRBP, GNB2, BMS1, UBA6, ANO6, ANAPC16, STRN3, TEX10, PCDHB5, SQSTM1, ELOB, SYNE2, MRFAP1, HSD17B4, SON, ORMDL2, TCF25, MED23, TYW2, INTS5, GPATCH11, SMU1, ATG2A, IST1, PLRG1, DCTPP1, TPRG1L, CTNNAL1, ECHS1, IGBP1, NDN, FAM199X, EIF4A3, AP2S1, TNKS, UBE2B, NAPRT, H1-0, FLNB, FNDC3A, PHRF1, PPP2R5C, DHX57, SRP68, GTF3C2, STAT1, HPS4, CALU, NBDY, VPS35, PSMD1, MAN1B1, HPS5, RNF145, GPAM, AIMP2, DYNC1H1, TUBB3, PSMA6, WLS, STEEP1, TMEM41B, PSMB4, DST, LRCH3, SLC75A1, NPC2, NAV2, KATNIP, MAP1B, KLHL20, ABL2, RBM23, ROCK2, GIMAP7, IARS1, SLC12A9, TANC2, RBM28, ORC3, DPP8, ELL, HEXD, SEL1L3, SLC35F1, BTBD6, EFR3B, CAND1, TRIM5, PREPL, VDAC2, RPL12, GART, ACSL3, ARFGAP3, ZBTB33, MTO1, CCT7, CMAS, DCBLD2, USP24, MFN1, DNM2, NRDC, HERC2, SLC1A4, UBE2Q1, ANKS3, BBS1, NDUFA6, ATP1A4, CHCHD6, SLC25A32, GUSB, NAT10, RNF20, AP3M2, USP7, H2AX, CCT8, FIRRM, CPNE3, STAT6, BICD2, UBE2T, ZNF335, VGF, EIF4G3, FLNA, PARP4, NPRL3, FBXO32, RTRAF, ARF3, SEL1L, XYLB, TRIM28, ZNF143, FBXL18, RPL18, KIF5B, RAC3, FAM43A, AK3, IMP3, INTS11, MTOR, CHTF8, TRIM24, GMDS, EHHADH, EIF5A, PSMC3, TMEM67, SMYD3, TRIP6, CPNE8, XPO4, SDF4, UTRN, NUDT19, SSH1, OPTN, NOB1, NT5C3A, RTKN, IKZF5, DRG1, DDX59, DFFB, TRAF7, RETSAT, MESD, ZNF106, CDK5RAP2, MT-ND6, VCP, CPN1, BUB1B, FBXO21, UHRF1, NOC2L, USP34, HNRNPK, HNRNPR, UBE4A, SH3BP4, HEATR1, EIF2B4, GLYR1, MAF, SWT1, HSD17B11, TMCO4, PIGK, GPD2, NFATC1, LPP, SNAI2, ARMC9, HEATR5B, DNAJC15, NMT1, QRICH1, EXOC6B, ELF1, GAK, ANP32E, IKBIP, RHOBTB1, POLR3C, CNDP2, PRR14L, AAGAB, EXOC4, MED20, COPG1, HSPE1, SLC45A2, METTL9, HSP90AA1, FAM91A1, SLC25A6, EIF4G1, PABPC4, TWF1, PLD1, EIF4B, ANXA1, ATRNL1, MYCBP2, SERPINB6, MOGS, TMED2, CCNB1, HMCES, NISCH, HIP1R, IGF1, ARPC1B, MED6, DRC10, DYNLL1, KBTBD2, CCT6A, NOL8, RPAP1, JPT1, GPKOW, GMPR, RBM12B, PNN, MIMS1, ANKRD44, NDC80, GTF2H2, MGMT, OAS3, BTG1, SECISBP2L, INTS13, TAB1, DDX46, KDM5B, YIF1A, RMND5B, EIF2S3, PHF20L1, PDK4, ODF2L, SNU13, MRPS7, ACTB, TANC1, EIF3A, KLHL13, GNB5, PCNX3, TRIM22, POMP, MCM7, SLC49A4, ITSN2, RCOR1, PTDSS2, SUMO2, DDX17, UBXN8, SBNO1, PCCB, CEP250, KCTD12, NOP58, SPRTN, PKD1, VMA12, AURKB, MRPL44, MT-CYB, ASCC3, S100A11, TPR, RPN1, TFAP2B, UBE2NL, SCARB1, URGCP, RHOBTB3, HSPA8, ZBED5, ADGRG1, SEC31A, KRTCAP2, PSMD14, VIRMA, PRCP, TIMM17A, GSPT1, PRDX5, KIF2C, HEATR6, MEN1, TMEM9B, SECISBP2, EML2, PPARGC1A, PPP1CB, KDM3B, SDCBP, TPP1, KANK2, CCT4, ELAVL1, DHX29, INPP5F, SESN1, NUP205, HNRNPM, CD99, GALNT2, C2CD3, ARID4B, SRGAP2, TWF2, RANGAP1, MCM5, UTP3, ARHGEF26, PSMC2, ZWINT, IL16, MON2, AASDH, CTBS, DNAJB1, CLTC, HNRNPD, LARS1, NT5C2, H1-10, CLUH, CUTA, KLHDC3, SEC23B, ZZEF1, TMEM164, HMGCS1, POPDC1, ARHGEF18, PATZ1, CGGBP1, PARP12, IFI30, CPM, EMC3, INTS1, SATB2, PLOD3, FLAD1, PRPF39, HMMR, FAM50A, LNPEP, ZBTB7B, NUP160, EIF4A1, SH3D19, ARF6, STK11, CPSF3, SRP14, PIKFYVE, PCBD1, UBR5, PIR, AZIN1, CIC, RABAC1, ERO1A, PPIP5K2, DYNC1LI2, NCAPG2, RSU1, ELAPOR2, ATRX, EFR3A, RAB5C, MGAT5, NUP98, NCKAP1, COPG2, MAD2L2, TRPC4AP, KIF1C, COX7A2, SYNM, ANP32B, AP1G1, CCNI, HNRNPDL, CLP1, PANK2, WDR26, SMC3, TIGD2, IP6K2, TARS1, LONP2, AKAP1, PDXDC1, CCT5, PLA1A, RB1, SLC38A2, KAT14, MTHFD2, MAMDC2, RPS5, OGG1, EPS8, SGK3, COPB2, RPS6KA2, SNTB1, SLC6A1, XPO6, CIB1, RNF215, PPP1CA, PICK1, CFL1, VAPB, REEP3, UBR4, MCM10, CRAT, RASAL2, SOCS6, AP5Z1, TBCK, ZNF638, CHD4, SREBF1, COMMD9, CEP170B, NELFCD, PSIP1, EPB41L2, ANK2, ATP6V1D, GTF3C1, BABAM2, SENP5, KLHL8, MZT1, NUFIP2, PTGR3, TUBA1B, USF1, BZW2, TMEM60, DDB1, KNTC1, EVI5, EXOSC6, MARCHF6, MMADHC, SSB, SHC1, SHQ1, HEATR5A, TMED10, RMC1, DEPDC1B, NES, GPS2, PET117, SPIRE1, VCPIP1, TIMM50, HSPA4, GPHN, EPHX1, USP25, TPRN, KIF3A, TPX2, AHCTF1, TNRC6C, CCT2, COPS6, SPAG9, MBTPS2, PCNA, STK39, VPS13B, SDHAF3, UTP20, METTL26, URB1, ITGAV, KPNA2, HMG20B, USP19, SNRNP200, WWTR1, KPNA6, WDFY3, SNX17, PRUNE2, EIF4H, TMC5, GNS, PSMB8, PIK3R1, RTTN, GPN3, ATAD5, SELENON, PSMC1, TOP2A, ANKMY2, SHMT1, TRRAP, LGALS3, GPR158, PPP6C, AXIN1, ZNF292, CFAP97, UGGT2, ACTL6A, P3H4, VPS28, EPG5, SLC38A10, COPZ1, NBN, LMO4, ATP6V0A4, ACBD6, RPN2, RPLP0, NEDD9, RAB11A, DCUN1D1, LTAP1, FKBP9, SOX10, RALGAPB, FAAP20, CDK12, EDC4, CDC42EP3, ZFYVE1, TUT7, PIGT, MSMO1, ZFYVE27, HSPA1A, CNOT9, RBBP4, ATR, SYNCRIP, CPSF1, PRKDC, DENND5A, STRADA, PYGB, COMMD4, TFR2, JADE2, PLK2, CDV3, HSDL2, PLEKHA8, SIK2, RPGRIP1L, SCFD1, DUSP7, GEMIN4, NKG7, RPL30, RIPK4, ATP5MF, XRCC5, LSS, LDHA, SIAH1, IDE, RNF168, SHCBP1, HORMAD1, PSMC4, LRPPRC, IRS2, PICALM, MAGEB2, SAE1, UIMC1, PIGQ, CHD7, MKRN1, KLHL36, RAB14, PDCD5, IMMT, SRXN1, SLC25A3, MYSM1, NAE1, ATP6V0C, VAT1, COG5, ATP6V1C1, AIFM2, CNBD1, TTC28, PDCD7, ANKRD17, CLK1, SRA1, PFDN5, TUSC3, PJA1, HK1, ODF2, UBA1, ACSL4, AP2B1, PKN1, TLN1, HSPB1, CDK2, DROSHA, TAP2, RNPEPL1, SYT13, VPS33A, OTUD5, XPO1, NDUFA11, CENPF, EP300, RFX2, DAB2, MOCOS, IFI27L2, NOMO3, FRG1, MITF, ARL2BP, PAIP1, TSC2, SEC24C, UTP18, SRP54, MINDY4, SZT2, RASSF8, ECHDC1, BTBD2, TIMM23B, TAF2, PRELID1, COPS8, TCF20, ZBTB38, POLR2A, KDM5A, TTC19, QPRT, DHX9, NDUFB4, TNRC18, PSMG1, AQR, DHX8, TYRP1, NDUFA5, RRBP1, UBR2, PPP2R1A, USP9X, NDEL1, PHF3, LYAR, NPAS2, MYO1B, POP1, ASB6, MYO5A, PTPN13, GTPBP4, CELSR1, IFT57, RPL19, POLR2J2, DDX52, PPFIA1, DCT, NPAT, AIFM1, TMEM214, EXOC2, SAMM50, NUMA1, GCC2, DCAF13, ZNF777, BAZ1B, TMED4, UBL5, RPA2, PCBP1, ZHX3, CCZ1B, NUP107, PHTF2, STK17B, RICTOR, MYL6, HSD17B14, NFE2L3, UGCG, USP14, IGF2BP3, CHCHD10, NCAPG, GATC, TOP1, CHPF, UQCC5, YTHDF3, SLC26A2, TPCN1, KIF1A, EXT2, MT-ND2, PSMB3, CDK7, STX18, FBLIM1, CPSF2, TPI1, ATP2B4, NKIRAS2, INTS3, CNOT1, MAGED1, EXD2, RECQL, BUD23, RAD51D, AFG3L2, ZNF428, SMS, SLC5A4, NF1, SNW1, THOC2, TYK2, SNX25, SUPT5H, CSNK2A1, BICD1, CUL7, ZC3H7B, TAF8, SEC61A1, MT-CO2, ZNF827, MFGE8, POLD2, ISOC1, TACC3, S100PBP, HEXB, APPBP2, BRCA1, SSRP1, EPS15, PRPF8, CD99L2, NOL11, AK2, FKBP15, PWP1, PLAGL2, MAVS, DHX15, HNRNPAB, MAEA, ABCA1, ALDOA, TNPO1, VPS29, ALYREF, RIOK2, NUP93, MAGEA12, KDM1A, TNRC6A, FTO, PSMD8, YWHAZ, SF3B1, CD59, NEK6, DLGAP4, SBF2, TBC1D16, BTAF1, CCDC22, OCA2, TEP1, EPC2, SELENOF, TCP11X1, NENF, VAC14, PI4KB, UBE2S, NUDCD3, ISOC2, NCOR2, ARL6IP1, DYNLRB1, TSC22D3, VIM, CAVIN1, SRPRA, STXBP1, GBF1, SLC25A13, RTCB, SSR4, SART1, RAD21, NONO, LRRC45, BAG5, GIPC1, NAV3, EXOC6, CDC123, ZNF318, KIFC1, NCKAP1L, WASHC5, LIMCH1, CARNMT1, GTF2E2, TFCP2, CCT3, RPS21, RBM4B, HSF1, UBR3, BBX, MAP2K7, PDIA3, SF3A1, CA8, BTBD9, PRKAG1, NFE2L2, NCLN, KIDINS220, CSDE1, NEMF, NSUN2, LRRTM3, QSER1, YTHDF2, TIMCC, TKT, REXO5, ATM, DUS1L, ATIC, SETD3, RPS3A, PSEN2, TSPAN14, MED12, DCTN3, COPS7A, HS1BP3, GREB1, CAPN3, DNAJA1, HAT1, SMTN, SRPX, CUL4B, WASHC1, GCN1, JUP, NEFL, CTNNB1, SYP, TXNL4A, CKS2, ELP5, CDK5, FANCC, RNPEP, AVL9, SFR1, MTHFD1, CYGB, TRIM65, ADD1, STK17A, AP5B1, KIF11, STRN, POLR2G, CAPZB, RRM1

Column: pnas.2208900119.sd01.xlsx-10-Unnamed_2
Caption: Dataset S01 (XLSX)  Click here for additional data file
Genes (1071): GART, TTC28, HOOK3, KIDINS220, PTGS2, ASPSCR1, GGA2, WDR18, BAZ2A, PRPF8, INTS1, PFN1, NDUFA6, CPN1, HSPA5, UBA6, HEATR6, PIGT, MAGED2, KYAT3, PPP1CB, EEF1A1, PDIA4, NDUFC2, PDXDC1, LRRC47, APEX1, AMDHD2, SSH2, UBE2M, CASKIN2, DAZAP2, ACTB, RPL3, RUSF1, ZNF143, ATP6V1C1, RTTN, SEL1L, PSMC6, SEC24C, CA8, DAB2, MBOAT7, EML2, EXOSC4, ANAPC1, RTCB, UBAP1L, KLHL8, OSMR, KDM1B, RAN, MEGF10, EIF5A, MAT2A, ACTR1A, S100A11, NSFL1C, CCT2, VCP, PRPF19, INTS15, ATP6V1A, STXBP1, PUM3, SOD1, ANAPC16, OXSR1, WWTR1, MTHFD2, PSAP, YAP1, NUMA1, TYW2, CCNB1, MED6, FBXO32, MYH9, AP3M2, IMMT, ORAI3, PRR14L, CMPK1, CHD6, PFN2, CNPY4, BTF3, CNTNAP1, SMCHD1, SPAG9, NPC1, TOP3B, VPS35, BUD23, HSPD1, PDE4DIP, TIMM50, ECHDC1, PPP2R5C, TRIM44, FCHO2, PEPD, ATP5MF, HADHA, SIK2, GOLGA2, GPI, EIF3CL, GATC, MCC, DDX46, ATM, AZIN1, PEDS1, RPL10A, RPL24, THEMIS2, ABL2, RANBP3, ZFP36L2, RPS16, NDUFA11, UTP4, TRRAP, CEP250, FUBP1, CBX3, GCN1, PKN1, USP25, ANKS3, SACK1H, NAA20, PCNX2, HSPH1, GTF2E2, LUC7L, LBR, RACK1, CYC1, DHX9, EIF4G1, ETS1, PCBP2, IRS2, IWS1, PTPN23, SRPRA, PPCDC, PCDHA1, NBDY, CCDC14, MET, TMCO1, PBXIP1, NUP160, RBBP4, JAK1, PDIA3, EIF3A, GSPT1, PPP1CA, TIMM17A, GPN1, SPTY2D1, FAM199X, KLHL5, INPP5F, CYGB, XRCC5, HEXA, CTBS, CERCAM, ELOB, IGBP1, FTO, UQCC5, AHCY, TAF2, DDX11, BORCS5, YTHDF2, NBEAL1, PNMA8A, ESRRA, CTTNBP2, PHF20L1, UTP20, ACD, GSS, BTBD2, CD99, COMMD8, PEX26, POLR3G, GMDS, CGGBP1, HSD17B4, RTRAF, PACSIN2, SLC4A1AP, RPL4, SESN1, RPN2, RTKN, BICD1, RAD23B, SEPTIN9, GPM6B, STT3A, PSMD2, RRBP1, GNAI3, NOB1, CYP51A1, SEC23B, SNCA, HSPA9, ZBTB38, ANKRD52, RAB11A, PRAME, EIF2S3, SUPT6H, SPRTN, CAND1, RPL11, PFDN6, CEP170B, SLC25A5, CLCN7, ETFB, ARL8B, RPL5, DAPK3, CAST, TRPC4AP, TSC2, RPN1, TNPO1, TUBA3C, PRDX1, UBR5, LYAR, PHRF1, AARS1, RHPN2, PTBP1, ZWINT, P3H4, ARMC9, GPN3, SHMT2, CHKA, TUBB2A, TTYH2, RPS8, BLVRB, GPX1, G3BP2, LGALS3BP, COPS6, ODF2, SMIM30, MAP1B, ZSWIM8, DEPDC1B, ANKRD44, URGCP, APC, ARRDC1, SOAT1, DYNC1LI1, EIF4B, COL18A1, TYR, KIF3A, KDM1A, GPS2, YTHDF3, SMO, MACF1, COPB1, ADSS2, ZNF106, XYLB, FARP2, RPL13, LRRFIP2, PSMC3, GPNMB, HPS5, IFITM3, SLC3A2, MAD2L2, RRP12, DSTN, POLR2J, VAT1, SFI1, RBMX, NDC80, SQSTM1, GTF2IRD2B, SNX18, CD109, MYH10, LRRC59, SNX25, CCT3, PELP1, FASN, RAB7A, MOB1A, STXBP3, H2BC12, IFT27, OTUB1, SCD, BBS5, CKS2, KIF13A, SEC14L1, DCTN2, RPS3, CPVL, KPNA1, VDAC2, AQR, PSMC2, VAPB, FMN1, ATR, EEF2, KCTD12, RB1, EEF2K, SLC38A10, MCM4, ATOX1, TCF20, HERC2, SECISBP2L, GOLGA4, ATAT1, TFAP2B, MEN1, DIPK1C, CCT7, ARF4, RPL35A, PSMD8, IFT172, PDIA6, TCF25, NEDD9, DMTF1, ZC3HAV1, ARHGAP35, GYG2, PHB1, PANK2, DCTPP1, IMP3, FBXO21, SLC25A13, RASSF8, CNOT2, ACO2, MSH2, CCNDBP1, ME1, HSPA8, NIBAN2, MLH1, MTR, AP2M1, ACTR3, USP7, TEP1, PSMA6, ZNF638, SECISBP2, DCTN3, HSPA6, NUCLEOLIN, CLUH, RICTOR, UBR4, SDF4, ABCA1, NQO1, OCA2, HSPB1, BRD4, BAG5, RBM23, EIF3D, ILF2, FARP1, NOL6, STEEP1, SNTB1, PLRG1, DDX17, MRFAP1, RMDN1, IQGAP1, NAMPT, HSD17B14, SH3BP4, SEPTIN7, CLIP1, PFKM, ZNF292, GLUD1, ARSB, BOP1, RAB5IF, SARS1, RSL1D1, GUF1, TANC1, MFGE8, IKBIP, GAPDH, GREB1, PRDX5, ASNS, IP6K2, CCT6A, CD59, GAK, SLC5A6, CNST, SEM1, ATP6V0D1, DDX27, ALG3, LUZP1, MIB2, DDX3X, SKAP2, PREPL, AAMP, DYNC1H1, DDRGK1, OAS3, TMEM60, H3-3A, HDAC1, SASH1, TBL1XR1, DARS1, CYP27A1, AGPS, KIFC1, TCF4, CPSF2, OTUD5, SPTAN1, ALDOA, NOP56, PSMD7, CD99L2, TAF1L, ZBTB7B, FRG1, RPL13A, RPL35, GDF15, RANGAP1, NUP50, THOC2, MCM7, SDCBP, HSD17B12, NUDT5, CTNNB1, KIF1A, TMED2, SERBP1, COX5A, BICD2, CLGN, PSMA4, KDM5A, NSMCE1, ADAM10, KTN1, LEMD2, MOV10, EPHX1, NUP205, HARS1, FLOT1, MIMS1, PSME3, EFR3B, RPS18, INTS8, MSH6, TMEM69, LPP, MITF, MYL6, RLIM, PPP6R1, GPS1, MRPL12, SCFD1, TOP1, HDAC7, TOP2B, GRSF1, C19orf25, PCNX3, HSP90AA1, ARL6IP5, LDHA, SLC35B3, RPL10, SYNE2, RRM1, JAK2, HIF1A, PSME4, RNF20, USP22, HDAC10, MELTF, GOT1, RAB5C, METAP1, MBIP, HADHB, LSS, IFT57, OBSL1, AAAS, EEF1A2, LGALS3, VIRMA, SART1, KLHL12, COG5, RAD21, NAV2, TKT, DENND6A, DNAJC10, RBM19, PRKAR1A, RPS19, TBC1D16, BRF1, MBTPS2, COPA, DDX5, FXR1, PRDX4, MOCOS, MYO5A, RPL18, TRPV2, MYO10, TTF2, DDX56, ZMYM2, BTG1, NAGLU, KDM4A, DNASE1L1, ZER1, TMEM9B, CHD4, FOXO3, TYRP1, HIP1R, ZNF318, HMCES, ATP6V1D, UBE4A, MGAT5, S100A1, SAMM50, TAP1, TPX2, NCBP3, AP2B1, RPL23, DCT, CTNNA1, RETSAT, PSMB3, DYNC1LI2, UBA1, DPP8, EDC4, PSMD14, YWHAG, TXNRD1, INTS13, NDUFA13, GFAP, ALYREF, KAZN, YWHAE, UIMC1, PAPSS2, OSBPL10, MADD, SLC45A2, EIF4H, PKM, RBM28, TRIP4, NARS1, MAGEC2, GOLM1, CORO1B, FKBP15, MLANA, POLR3C, KAT6A, SGCE, USP9Y, PLD1, NDUFS5, TTC19, PRELID3B, ZBTB33, CHPF, SMARCC2, TFE3, ARHGAP12, AHCTF1, SLC27A3, CTSD, COX5B, SH3D19, FNTB, EPS15, ANAPC7, BTBD9, DNAJA1, LRRTM3, ATP5F1B, CDK5, SORD, ZBTB40, SHC1, RPL12, MED23, EIF4A3, SNX3, RMND5B, NEFL, PGA5, POLA2, SF3B3, WDR7, AK2, WARS2, IL6ST, PXN, SBNO1, ISOC2, ZXDC, RPL17, MCM5, HNRNPC, MRPS9, HNRNPL, USP10, ATRN, SMYD3, HEXB, SPAG7, MDH2, NDUFB7, GGNBP2, ARPC1B, PTER, SRP14, UBE2NL, SND1, HMGCS1, HEATR5B, ADD3, EEF1D, HLX, MGMT, TMEM147, PCMT1, SCOC, TPCN1, WDR19, ARHGEF18, EMC1, DENND5A, SLC25A3, AKAP12, EXT2, KRT1, MRPS7, OGT, MAD2L1BP, TSNAX, NT5C2, SNX17, SMNDC1, NSD3, SESN2, ANXA2, ARL6IP1, ADAT1, STK10, DLGAP4, CFL1, CCNE2, MYCBP2, GNB2, FAM91A1, ATRX, ATP6V1H, CHD8, PARP1, RPS15A, HMMR, AKAP1, MICU2, CDC5L, ANKRD17, SYNM, TMCO4, CCDC149, CD2BP2, SPTBN1, GIPC1, PCBP1, PPP2R1B, TPM4, PIR, PARK7, AHNAK, MFSD12, TIMELESS, RAVER1, USP14, MYBBP1A, UQCRC1, PRRC2B, TRAPPC2L, SEC22B, TACC3, PGK1, RPL7A, NPLOC4, NHERF1, DGCR6, SF1, HEXD, NCOR2, PSMD13, MAP4, KIF11, HNRNPA2B1, NONO, ABHD6, PTBP3, VPS13B, EIF2B5, STX18, PARN, ATP5F1A, MAGEB2, CYB5D1, PLOD3, NSUN2, SSR1, TSG101, TRAP1, FASTKD4, CRTAP, KPNB1, MKNK1, STX7, FBXO8, SNRPB2, RBM4, ARPC1A, POLR2G, H1-0, ABCF3, CLINT1, CCT5, HNRNPH1, SIAH1, BCAN, IL16, PNKP, IVD, LIG3, USP16, SIGMAR1, RPS27A, TDRD7, LRCH3, TAX1BP1, SUMO2, POMP, MED21, ZFYVE16, RPLP1, TRIM63, NNT, ABCC10, ANP32E, RNF6, STRN3, RNMT, CFAP97, CCNI, PPARGC1A, YY1, CAPRIN1, DTNBP1, EIF3F, CAVIN1, BRWD1, PRCP, ATP1A1, HNRNPM, NENF, INTS5, STMN1, LONP2, HYCC1, GRHPR, ATP6V0C, EML1, RPS21, ANXA5, NPEPPS, METTL9, MAP2K7, CS, PRKDC, KLHL7, USP36, DNMT1, ODC1, SBDS, CAPN3, URM1, BTD, RPS6, ACADVL, PDK4, UBE2A, NELFCD, ECHS1, SRP54, WDR3, RPGRIP1L, ABCB8, COPG1, NFKBIB, JPT1, UQCRQ, PLEKHH1, USP11, SHCBP1, SEL1L3, PHF3, UTP18, TPCN2, ARF3, VPS13D, SLC75A1, HERPUD1, COPB2, KDM3B, NFE2L2, COPZ1, HSPA1A, SSB, GPHN, HSP90B1, SLC25A32, SGK1, ABCA5, ATP2B4, PTPN13, TALDO1, PMEL, LPIN1, FAM3C, SSRP1, HNRNPA1, NEK6, RPL19, APPBP2, TMEM67, TRAF7, PABPC4, VMA12, CTTN, YWHAZ, USF1, COL4A5, OS9, PYGB, HS1BP3, ANKHD1, NMT1, TARS1, CAP1, MED12, PARVA, DHX8, TXN, NAPB, IFI30, RNF227, SRP68, VPS13C, RPS3A, TXNL4A, ORC3, ADSL, HSD17B11, CNOT1, CPSF1, SOX10, PRELID1, UQCRB, NCAPD2, FAM76B, PRDM4, COPS7A, TIMCC, SGK3, RSU1, CLTC, SMC3, GIT2, SRA1, ARHGEF26, RNF213, EIF4A1, CELSR1, RPL36, NUDC, MED19, RPL27A, SHQ1, PCNA, CDK2, XPO1, C20orf96, GTPBP4, SOCS6, UBL5, EIF3H, MAVS, KPNA2, MDH1, PLEC, USP28, P4HB, CCT8, NISCH, EIF4G2, RPSA, SNRNP200, PABPC1, CDK5RAP2, NCDN, MTOR, EIF3B, MIF, TPRN, UBE2T, EHD2, RANBP2, FERMT2, DKC1, POLR2L, BTAF1, SPIRE1, SIL1, FAM50A, IFTAP, SON, ERO1A, SSBP1, CSDE1, LMNA, LGALS1, UNC45A, RPLP0, CHD3, KIF20B, LPCAT3, HSPE1, NOC2L, HNRNPDL, CLASP1, PDS5A, VPS29, PLEKHA8, TIMM23B, UPP1, TLN1, CBX2, HEATR5A, VIM, SYNCRIP, BCL9, H4C1, BCHE, DCTN1, TMEM94, NPM1, ZNF777, AFTPH, TSN, COTL1, GNAS, HNRNPAB, GOT2, BCAP31, HNRNPR, MRPL43, PRUNE2, COX4I1, IARS1, DEPTOR, MICB, GNB5, FLNA, CHCHD6, UBE2B, PIKFYVE, TAP2, SCARB1, ARCN1, H2AC4, EIF4A2, RABAC1, QSER1, EXOC6B, RNF40, SPTLC1, PFDN5, MYLIP, POLDIP3, XPO4, COMMD9, FBXW11, AP2S1, EXOSC10, VRK1, TRIO, HNRNPLL, VPS33A, NRDC, KATNBL1

Column: pnas.2208900119.sd01.xlsx-11-Unnamed_2
Caption: Dataset S01 (XLSX)  Click here for additional data file
Genes (1047): RALGAPB, BRAT1, EXT2, FBXO32, RUSF1, ADD1, HSF2, ARF3, RAN, ADAM10, FTO, TRIM44, TXLNA, CPSF1, DDX6, CDC42BPA, SF3B3, SEPTIN2, SRP14, PPP4R3B, IWS1, SEC14L1, MAGEB2, HDLBP, OCA2, CLUH, DCAF4, CTBS, USP10, GTPBP1, UCK1, ZNF143, CSDE1, RAB11A, TRIM2, NOP56, C2, CCDC88A, RNF40, RFC1, ALDOA, RTRAF, PSMD2, NEK6, IFT172, IMP3, RIPK4, LIMA1, MED6, VAT1, SPRTN, HEXD, EXOSC4, PPP1CB, RHOBTB1, THEMIS2, MPDZ, DDX59, NCBP1, METTL9, RNPEP, CUL2, KIF3A, TMEM9B, HNRNPA1L2, ODC1, RNF20, AHCY, SAMM50, MARCHF6, TSC22D3, CCAR1, LAMTOR1, HNRNPR, TYRP1, MFGE8, EEF1D, MT-CO2, H3-3A, SNW1, DKC1, BTAF1, ANKRD44, MYO10, NUP98, TSNAX, PGK1, GAPDH, SEC23B, CHD4, ANXA2, DAPK3, SYNE2, COMMD9, AKAP1, MEN1, RSU1, SRGAP2, FLII, DPYSL2, RBM12B, HARS1, SESN1, COPG1, TFRC, THOC5, POP7, AURKA, STRAP, IFI30, ROCK2, TFAP2A, VPS35, SRPX, CCT5, FN1, TMEM60, P4HB, ZNF574, SKP1, TPCN2, OSBPL10, EIF4G1, USP25, DERPC, ARL2BP, ATP2A2, CENPE, H1-10, KPNA2, SMC3, ECE1, PPP1CC, ATP6V1C1, VPS16, TTF2, NUP133, PRKDC, SUMO2, MRPS7, TMEM147, GPD2, DIP2C, KIF13A, GBF1, HDAC2, HSPB1, ZNF827, CNOT1, PCBP2, KARS1, HSP90AA1, ATP6V1A, DERL1, HNRNPK, KCNK18, ELP1, CERS1, ZNF274, OS9, CACNA1H, CCNI, WDR36, ACLY, IKZF5, MCM5, PSMC3, KIF11, NEDD9, MAP3K11, MCC, NCAPG, PPFIA1, BRCA1, NQO1, SIL1, GOLGA4, ARHGAP35, PSMD4, ZC3HAV1, SMC4, EPS15, NCLN, PSMA4, SGK1, COA3, P3H4, RPS10, CCNB1, KIN, TM9SF1, ATXN10, ANKHD1, AHNAK, LRWD1, MCM4, DNAAF5, CTTN, DNAJC10, ATRX, CLASP1, EEF1A1, BTBD2, HSPBP1, TIGD2, RALY, PABPC1, ILF2, KDM1A, COPS7A, CPSF2, SMCHD1, CIRBP, NES, MIF, ZHX3, MET, LRRC58, SLC26A4, XPO1, EEF2KMT, RMND5B, QRICH1, JAK2, MICU2, ZYG11A, SOX11, SLC35B3, TIMP2, SSR4, COG4, PPCDC, ATP6V1B2, EPM2AIP1, EXD2, PTTG1IP, BAHD1, IFT81, EVI5, PIGK, GTF2H2, NISCH, PSME3, SRP54, CDC42EP4, RPS3, LRRC59, TYW2, HNRNPA3, GPR158, TRIP4, RXRB, PCBP1, UBR5, QPRT, PSMA6, RBBP5, GNAS, USP22, LDHA, SYNM, NDUFB4, CD99, PDIA4, AZIN1, SEL1L, HERC2, THOC2, SEL1L3, CDK6, RAD23B, SPEN, CPOX, PDCD6IP, UBE2T, CAMSAP2, XRCC5, TMEM230, ANAPC7, DENND5B, ARHGEF18, STAT1, ACSL3, ARMC8, MAF1, ACSL4, NSD3, HNRNPA1, MORF4L1, GPS2, DLK1, TATDN3, NENF, RPS8, ASCC3, LONP2, CIT, SRM, EXOC6B, WDR18, TRAPPC2L, DYNC1I1, HEATR6, FASTKD4, RABAC1, SHQ1, SMIM30, NSD2, RRAGB, SOAT1, DNMBP, PIP4K2B, MAP3K2, ARSB, TMED4, CPQ, TRIO, GCN1, SEM1, SEC31A, ABCD3, TRAF7, GPAM, DDX5, HSD17B4, GNB1, COPS6, SEPTIN9, RRBP1, PRKAR1A, MEGF10, SNX27, HLA-E, RSL1D1, UEVLD, CD99L2, ELOB, PCCB, HSP90AB1, USP19, ABCF3, CNTNAP1, SEC11C, GNB2, SSRP1, WARS2, COPA, TUBA1B, CEP170B, COPS8, ASB6, SPAG7, SDCBP, HSPBAP1, DHX15, FKBP1A, IRAK2, ZFR, ANP32E, WASL, ANAPC1, IKBIP, MRTFA, NDUFC2, ELF2, ESCO1, RHOBTB3, WDR55, KAT14, RASSF8, RBM12, EIF4B, DPYSL3, GPX1, ITGAV, ST7, RAD21, RICTOR, RRP12, WDFY3, MED21, MRPL43, DDX49, CCT7, HSPH1, PNKP, OTUD5, IBTK, ITM2C, EIF2S3, VPS41, MED16, SERBP1, TNKS, PRRC2B, TBX2, EIF3CL, LBR, SPHK2, ESYT2, DRG1, SLC45A2, CLTC, STRN3, POLR2A, EFR3B, CLIC4, CHD8, SECISBP2, CLIC1, PCBD1, TDRD7, EEF2, ATP11A, MPRIP, NUP205, TMUB2, RRN3, SELENON, ATOX1, IFT88, ASNS, EIF3H, TWF2, PSMA5, GYG2, GTPBP4, UBL5, CUL7, ZNF318, PRELID3B, UBE2S, PHRF1, DHX36, TIMCC, NUFIP2, YME1L1, TNPO2, SREBF1, INTS5, NUDT14, SIK2, GMDS, STAT6, RAB7A, LPP, USP16, ATP6AP1, CHCHD6, RPS3A, STX18, ARHGEF3, TJP1, DHX9, EIF4A1, SHMT1, DCT, CIB1, DHX8, HSPA8, RPN1, TXNL4A, EFTUD2, SNTB1, TPRN, FUS, PTBP1, SUGT1, PLEKHH1, SLC39A4, HSPA4, PANK2, SYNCRIP, ABCA5, NDUFB7, PELP1, SNRNP200, ST13, SNRPA, PTPN13, POGLUT3, ARL6, KIF2A, MAPRE2, MON2, CDK12, SMARCC1, TULP3, HSD17B14, FARP2, DDX24, ANXA5, HNRNPA0, RALA, MLANA, PARD3, UBA1, MTOR, CNDP2, HSPA2, ENGASE, BTBD6, CEP290, PARP12, PTMA, MYL6, PHF3, CHST14, ABCF2, CAVIN1, WDR19, GEMIN4, DCAF13, PEX3, HSPA4L, CORO1C, MYLIP, ATF2, TOP1, CAND1, EXOSC2, BAZ2B, JAK1, FBXO8, HNRNPAB, SND1, FAM76B, MTHFD2, MINDY4, CABLES1, PHB1, WDR26, COPB2, FASN, RPS17, PAIP1, MDP1, CRLS1, ITPKB, ECHS1, UPRT, EIF3A, LMNA, PSMB3, BICD2, PIGT, NME2, COPZ1, ISOC2, GUF1, ARNT2, YWHAQ, MSMO1, ERGIC3, USP9X, SHTN1, CIAPIN1, RGS10, PROSER3, SCOC, PYGB, PDE4DIP, CEP250, MYH9, CSTF3, ZBTB33, CKAP4, IFI16, TTYH2, YY1, GPN1, PRPF19, EPS8, COL18A1, CDC42BPB, SLC25A6, ADAT1, TAF2, MSH6, GPNMB, PSMD3, AK3, RPS21, GOLGA2, BABAM2, SF3A1, STXBP3, ZFYVE16, FANCI, MED12, CACNA2D1, SLC75A1, UTRN, DNM2, SNX17, VIM, DCTN3, ATP6V0D2, NUP155, FEN1, MTREX, TRAM2, ATRNL1, CPSF3, TBC1D16, NDUFS5, ANKRD52, AP3M2, TRRAP, PSMB7, TRAPPC5, TNPO3, STEEP1, ARF5, DEPDC1B, EIF3D, TMEM94, GPR146, YWHAZ, TWF1, PARP10, ODF2, MMADHC, PNMA8A, CCZ1B, GNPAT, LLPH, WASHC5, SSH2, HNRNPC, ELF1, NOC2L, TRIM23, CACFD1, UBE2J2, VMA12, TRPV2, PIK3C2A, EIF4H, AXIN1, IGF2BP3, PSMD13, GPKOW, TIMM23B, DAZAP2, GATC, HPS4, GRIK3, HNRNPH1, CLPTM1, ARHGAP12, CAST, PRELID1, EXOC2, CEP41, DEGS1, ABL2, NCAPD2, TANC1, DCTN2, HLA-A, UQCC6, APEX1, CCNDBP1, BTG1, FBXW11, LPIN1, CYGB, PCNA, XYLB, NAA25, SLC35A3, RPL3, KIFAP3, CYP51A1, BORCS5, MKRN1, TCF20, TCAF1, MLX, DES, PRPF8, TMEM214, DMTF1, NDUFA11, RIOK2, ATR, ODF2L, CPM, MIEF2, INPP5F, SNCA, GPM6B, ARFGAP3, GIPC1, KLHL7, RASAL2, TLN1, HADHA, UQCC5, PSMD12, IL6ST, DHX29, SLC25A3, MYCBP2, YPEL5, VCP, RINT1, C20orf96, AIFM1, LIG3, SENP7, VEPH1, DCTN1, RBBP4, KYAT3, MESD, VPS39, VTA1, AKR1A1, DNMT1, FAM199X, NELFA, VDAC1, RBM28, DDB1, TYR, RAD51D, GTF2E2, YWHAB, COPB1, HNRNPDL, PTGES3, BTBD9, FKBP15, EXOC4, CCT6A, TKT, SRA1, ASH2L, SPAG9, RBM3, LETM1, EIF2AK2, CD59, DAB2, AP2S1, USP11, TRIM63, MED19, TFCP2, TNPO1, ATP6AP2, PTBP3, CPNE5, DST, PSMC2, CENPF, BCAP31, INTS13, GPRC5B, PHF20L1, ALYREF, SH3BP4, DDX27, NAP1L4, SPTAN1, GGNBP2, PSMD14, TGFB1, NAV2, GAK, PIGH, RANGAP1, MRPL12, BAG5, AARS1, NBEAL1, ECHDC1, SRP68, ATP5F1A, SMNDC1, MAP1B, MRFAP1L1, HLA-DQB1, ABCA1, NXF1, MAGEC2, PSMC1, CCT4, SRXN1, KDM5A, RPN2, IDH1, C6orf89, ITPR1, TAP2, RPL35, GRHPR, HDAC10, ZNF777, GIGYF2, ARHGEF26, TUSC3, KDM1B, RANBP2, HNRNPH2, WDR3, KLHL22, CUL4B, USP34, COX5B, PCNX2, PWP1, EMC3, RNPEPL1, FBXO21, OR51B4, DYNC1H1, PPP1CA, ATP6V0D1, MDN1, TSLIG3A, COMMD4, EIF4G3, YTHDF2, IRS2, CPNE3, S100A1, KLHL8, COX7A2, ZMYM1, CFL1, AAAS, SON, GIT2, RPL13A, HYCC1, PPP4R4, PLS3, FCHO2, CAPN3, CTNNB1, IGF1, NONO, PREPL, QSER1, XPO4, LSG1, NFE2L2, ZXDC, STXBP1, ELMO1, RPL5, ACAD10, MAPRE1, ZCCHC14, NUP107, ALB, CLP1, OPTN, GAPVD1, SART1, FAM50A, IFT27, USP4, GRIPAP1, NUMA1, KAZN, TRIM37, WDCP, DDX46, TBCK, APPBP2, HEXB, TOB2, HPS5, STAU1, GFPT1, CDK5RAP2, MTRF1L, RETSAT, ESRRA, ENO1, ANKH, DDX17, EIF3F, PDS5A, CARD10, VCPIP1, BFAR, CHD6, ATP1A1, CDK2, SMS, STAG1, EPHX1, EFHD1, EDC4, GMPR, UQCRB, NASP, PIGV, SLC35H1, YTHDF3, POLA2, WASHC4, TTC28, AJUBA, LGI3, DMXL1, MAGED1, MFSD12, SHROOM3, XIAP, UBR4, UBE2Q1, AP1G1, PRUNE2, RPL10A, ZEB2, STUB1, SQSTM1, RCOR1, FLNA, RFC5, NCAPH, CTBP2, NSUN2, APC, SOX10, KIF1A, FDPS, IQGAP1, DDX3X, SORD, UBE3C, TPX2, USP7, LAS1L, NUF2, CAPN2, MSH2, GREB1, CSE1L, NUCLEOLIN, COMMD8, XPO5, BUD23, PRDX4, MOGS, RPS27A, SPTLC2, SLC38A10, CDC23, TYK2, PARP1, KLHL12, TIMMDC1, GNB5, SFR1, OGT, MAD2L2, MIMS1, COBLL1, EHD2, ZYG11B, ACTB, UNC45A, ETFB, ING4, ARMC9, KPNA6, PARN, CRTAP, ZER1, ANO6, ZMYM2, KANK2, PLEKHA8, POMP, WDR72, COL4A5, USP36, DRC10, MOB1A, SPTBN1, HEATR3, RBM23, EIF5A, RNF213, TLK2, MYO5A, TUBGCP5, KDM5C, CALM1, DYNC1LI2, NUP160, MTHFD1, PPFIA3, HSF1, PFN1, TPCN1, LGALS3, CHPF, RPS2, CAPRIN1, GOLGB1, ZWINT, DYNC2LI1, RTKN, KIF5B, TSEN34, IRF2BPL, HNRNPA2B1, TUBB, TRIM11, TMEM69, GPATCH11, PRR14L, MAP2K7, SPART, VPS13B, ARRDC1, PPP2R1A, NOSIP, MED20, PATL1, SRRM2, KCTD3, HSPE1, RANBP6, ATF6B, RPL19, ETS1, HNRNPL, PMEL, INTS4, NOMO2, NDC80, KIF1C, KDM5B, DMXL2, SLC3A2, MAF, DDX11, IPO9

Column: pnas.2208900119.sd06.xlsx-1-Unnamed_4; pnas.2208900119.sd06.xlsx-2-Unnamed_4; pnas.2208900119.sd06.xlsx-3-Unnamed_4
Caption: Dataset S06 (XLSX)  Click here for additional data file
Genes (13): PRUNE2, DDX5, NONO, MED23, MAGEB2, DCT, OCA2, PMEL, SOX10, SLC45A2, SEC31A, BCAP31, NISCH
